Source: Rummagene, which extracts columns of genes from supplementary tables. Genes are given as human symbols even where the study used another organism, and not in the table's order.

Genes (17): COL5A2 JAG2 SERPINA5 CCND2 NRP1 FSTL1 PGLYRP1 POSTN TIMP1 VEGFA COL3A1 PF4 LPL PRG2 LUM VCAN MSX1
Column: ijgm-14-6325.nxml--Gene
Caption: risk score = 0.202457231804962 * MSX1 + 0.000522859217901573 * TIMP1 - 0.109529744114114 * JAG2 (**Table 3**)  Univariate and Multivariate Cox Regression Analysis to Develop Angiogenesis-Based Prognostic Signature of Subtype 1 ccRCCHRJAG2MSX1NRP1TIMP1

Genes (5): TIMP1 JAG2 MSX1 HR NRP1
Column: ijgm-14-6325.nxml--Id

Paper: PMC8497487
